Gene lists read by software from the paper's tables and supplementary files (Rummagene). Names were converted to human gene symbols, whatever the organism studied; row order is not kept.

Genes (5): CD19 CD8A PTPRC NCAM1 CD4
Column: 13075_2024_3301_MOESM2_ESM.docx-2-Flow_cytometry_reactivity

Paper: PMC10924387
